Source: Rummagene, which extracts columns of genes from supplementary tables. Genes are given as human symbols even where the study used another organism, and not in the table's order.

Genes (10): HDAC7, HDAC2, HDAC4, HDAC9, HDAC10, HDAC1, HDAC3, HDAC5, HDAC6, HDAC8
Column: molecules-27-03335.nxml--Targets
Caption: the co-crystallised ligand orientations (Figure 6) and the evaluated RMSD values are listed in **Table 5**  Reverse Docking results of studied compounds with HDAC isoforms (1–10), along with their PDB codes, resolution and self-docking RMSD valuesNative LigandHDAC1HDAC2HDAC3HDAC4HDAC6HDAC7HDAC8HDAC10HDAC5HDAC9

Paper: PMC9147695
